Paper: PMC9747972 (part 2 of 2)
Source: Rummagene, which extracts columns of genes from supplementary tables. Genes are given as human symbols even where the study used another organism, and not in the table's order.

Column: 41598_2022_24879_MOESM1_ESM.xlsx-Table_S1-Unnamed_94
Caption: A flowchart of the current study design is provided in Supplementary Fig. **S1**  Supplementary Tables
Genes (11): KIF5B MESP1 GYS1 VEGFA PCOLCE CDC42EP1 WARS1 MKI67 ISCA1 HPGD IL2RB

Column: 41598_2022_24879_MOESM1_ESM.xlsx-Table_S1-Unnamed_95
Caption: A flowchart of the current study design is provided in Supplementary Fig. **S1**  Supplementary Tables
Genes (11): KMT5A XAF1 GYS2 IL4R CDC42EP4 ISCU PCOLCE2 MLH1 MESP2 YRDC HSD17B10

Column: 41598_2022_24879_MOESM1_ESM.xlsx-Table_S1-Unnamed_96
Caption: A flowchart of the current study design is provided in Supplementary Fig. **S1**  Supplementary Tables
Genes (11): PDGFRB XCL1 MMS22L LDHA ZBTB10 METTL3 HAX1 CDC45 HSD17B11 IL6 KNL1

Column: 41598_2022_24879_MOESM1_ESM.xlsx-Table_S1-Unnamed_97
Caption: A flowchart of the current study design is provided in Supplementary Fig. **S1**  Supplementary Tables
Genes (11): LDHB PDLIM4 CDC6 KPNA2 IL7R ZBP1 HDLBP ZC3H12A MRE11 HSD17B4 MFNG

Column: 41598_2022_24879_MOESM1_ESM.xlsx-Table_S1-Unnamed_98
Caption: A flowchart of the current study design is provided in Supplementary Fig. **S1**  Supplementary Tables
Genes (11): PFN2 INHBA KPNB1 ZNFX1 LRPPRC ZFP36 HSD17B7 MIB1 HK2 CDC7 MSH2

Column: 41598_2022_24879_MOESM1_ESM.xlsx-Table_S1-Unnamed_99
Caption: A flowchart of the current study design is provided in Supplementary Fig. **S1**  Supplementary Tables
Genes (9): LBR CDCA3 HMMR HSDL2 MIB2 PLAUR MTHFD2 IRAK2 MAOB

Column: 41598_2022_24879_MOESM1_ESM.xlsx-Table_S1-Unnamed_100
Caption: A flowchart of the current study design is provided in Supplementary Fig. **S1**  Supplementary Tables
Genes (8): MDH1 PLOD1 HOMER1 CDCA7 MXD3 HSP90AA1 LIG3 IRF1

Column: 41598_2022_24879_MOESM1_ESM.xlsx-Table_S1-Unnamed_101
Caption: A flowchart of the current study design is provided in Supplementary Fig. **S1**  Supplementary Tables
Genes (8): PLOD2 LMNB1 HSPH1 IRF7 MYBL2 HS2ST1 MDH2 CDCA7L

Column: 41598_2022_24879_MOESM1_ESM.xlsx-Table_S1-Unnamed_102
Caption: A flowchart of the current study design is provided in Supplementary Fig. **S1**  Supplementary Tables
Genes (8): CDCA8 MAD2L1 PLOD3 ITGA5 IDH1 MYC MFN2 HS6ST2

Column: 41598_2022_24879_MOESM1_ESM.xlsx-Table_S1-Unnamed_103
Caption: A flowchart of the current study design is provided in Supplementary Fig. **S1**  Supplementary Tables
Genes (9): MMP14 HSPA5 NAA38 ITGB3 MAP3K20 IDH3B MGST3 CDH24 PMEPA1

Column: 41598_2022_24879_MOESM1_ESM.xlsx-Table_S1-Unnamed_104
Caption: A flowchart of the current study design is provided in Supplementary Fig. **S1**  Supplementary Tables
Genes (9): CDK20 PMP22 NAP1L1 IDH1 MPC1 ITGB8 IDH3G MAPK14 NCSTN

Column: 41598_2022_24879_MOESM1_ESM.xlsx-Table_S1-Unnamed_105
Caption: A flowchart of the current study design is provided in Supplementary Fig. **S1**  Supplementary Tables
Genes (9): CDK7 NASP KCNA3 POSTN MRPL11 RMP64 IDUA IDI1 MARCKS

Column: 41598_2022_24879_MOESM1_ESM.xlsx-Table_S1-Unnamed_106
Caption: A flowchart of the current study design is provided in Supplementary Fig. **S1**  Supplementary Tables
Genes (9): NEURL1 MRPL15 IER3 IL4I1 KCNJ2 CDKL5 PPIB MCM2 NBN

Column: 41598_2022_24879_MOESM1_ESM.xlsx-Table_S1-Unnamed_107
Caption: A flowchart of the current study design is provided in Supplementary Fig. **S1**  Supplementary Tables
Genes (9): NEURL1B MCM3 MRPL34 NCAPD2 PRRX1 IGFBP3 INMT KCNMB2 CDKN1B

Column: 41598_2022_24879_MOESM1_ESM.xlsx-Table_S1-Unnamed_108
Caption: A flowchart of the current study design is provided in Supplementary Fig. **S1**  Supplementary Tables
Genes (9): IL13RA1 NME1 NEUROD4 MCM5 CDKN2AIP MRPL35 KMT5A KIF1B PRSS2

Column: 41598_2022_24879_MOESM1_ESM.xlsx-Table_S1-Unnamed_109
Caption: A flowchart of the current study design is provided in Supplementary Fig. **S1**  Supplementary Tables
Genes (9): NOLC1 KLF6 PTHLH MRPS11 IRS2 MCM6 CDKN2C LDHA NFKBIA

Column: 41598_2022_24879_MOESM1_ESM.xlsx-Table_S1-Unnamed_110
Caption: A flowchart of the current study design is provided in Supplementary Fig. **S1**  Supplementary Tables
Genes (9): PTX3 LAMP3 LGALS1 CDKN2D MRPS12 NOP56 ISG20 MEIS1 NIBAN2

Column: 41598_2022_24879_MOESM1_ESM.xlsx-Table_S1-Unnamed_111
Caption: A flowchart of the current study design is provided in Supplementary Fig. **S1**  Supplementary Tables
Genes (9): MEIS2 LTC4S MRPS15 LCK NUDT21 PVR KDELR3 NKAP CDKN3

Column: 41598_2022_24879_MOESM1_ESM.xlsx-Table_S1-Unnamed_112
Caption: A flowchart of the current study design is provided in Supplementary Fig. **S1**  Supplementary Tables
Genes (9): QSOX1 CDR2 LCP2 NLE1 MKI67 KIF20A NUP107 MRPS22 MAOA

Column: 41598_2022_24879_MOESM1_ESM.xlsx-Table_S1-Unnamed_113
Caption: A flowchart of the current study design is provided in Supplementary Fig. **S1**  Supplementary Tables
Genes (9): MNAT1 MCEE MRPS30 NOD2 KIF2A CENPA LDLR NUP153 RGS4

Column: 41598_2022_24879_MOESM1_ESM.xlsx-Table_S1-Unnamed_114
Caption: A flowchart of the current study design is provided in Supplementary Fig. **S1**  Supplementary Tables
Genes (9): MT2A MTRF1 MDH1 LCT NOS3 CENPE RHOB NUP205 LIF

Column: 41598_2022_24879_MOESM1_ESM.xlsx-Table_S1-Unnamed_115
Caption: A flowchart of the current study design is provided in Supplementary Fig. **S1**  Supplementary Tables
Genes (9): NOTCH1 MTRR CENPF LDHA MTF2 SAT1 ORC2 LPAR1 MDH2

Column: 41598_2022_24879_MOESM1_ESM.xlsx-Table_S1-Unnamed_116
Caption: A flowchart of the current study design is provided in Supplementary Fig. **S1**  Supplementary Tables
Genes (9): MTX2 CENPL ORC6 LDHC LTA MYBL2 NOTCH2 ME1 SCG2

Column: 41598_2022_24879_MOESM1_ESM.xlsx-Table_S1-Unnamed_117
Caption: A flowchart of the current study design is provided in Supplementary Fig. **S1**  Supplementary Tables
Genes (9): LHPP NOTCH2NLA CENPM NDUFA1 PA2G4 MYC METAP1 SDC1 LY6E

Column: 41598_2022_24879_MOESM1_ESM.xlsx-Table_S1-Unnamed_118
Caption: A flowchart of the current study design is provided in Supplementary Fig. **S1**  Supplementary Tables
Genes (9): LYN PAICS LHX9 CENPQ NASP NOTCH2NLB NDUFA2 SDC4 MGLL

Column: 41598_2022_24879_MOESM1_ESM.xlsx-Table_S1-Unnamed_119
Caption: A flowchart of the current study design is provided in Supplementary Fig. **S1**  Supplementary Tables
Genes (9): MDH1 NDUFA3 CENPU MARCO NOTCH2NLC MIF SERPINE1 NUCLEOLIN PAN2

Column: 41598_2022_24879_MOESM1_ESM.xlsx-Table_S1-Unnamed_120
Caption: A flowchart of the current study design is provided in Supplementary Fig. **S1**  Supplementary Tables
Genes (9): CEP44 NDC80 SERPINE2 MLYCD MEFV COXFA4 PCNA MDH2 NOTCH3

Column: 41598_2022_24879_MOESM1_ESM.xlsx-Table_S1-Unnamed_121
Caption: A flowchart of the current study design is provided in Supplementary Fig. **S1**  Supplementary Tables
Genes (9): PDS5B MEP1A NBN SERPINH1 NEK2 NOTCH4 CEP55 NDUFA5 ME1

Column: 41598_2022_24879_MOESM1_ESM.xlsx-Table_S1-Unnamed_122
Caption: A flowchart of the current study design is provided in Supplementary Fig. **S1**  Supplementary Tables
Genes (9): PHF5A NCAPH2 ME2 NOLC1 CEP70 NR0B2 NDUFA6 MET SFRP1

Column: 41598_2022_24879_MOESM1_ESM.xlsx-Table_S1-Unnamed_123
Caption: A flowchart of the current study design is provided in Supplementary Fig. **S1**  Supplementary Tables
Genes (9): PLK1 NR1H4 MED24 SFRP4 MMP14 NDUFA7 NOTCH2 NSDHL CFD

Column: 41598_2022_24879_MOESM1_ESM.xlsx-Table_S1-Unnamed_124
Caption: A flowchart of the current study design is provided in Supplementary Fig. **S1**  Supplementary Tables
Genes (9): MSR1 NSD2 NTHL1 NRARP NDUFA8 PLK4 MERTK CFLAR SGCB

Column: 41598_2022_24879_MOESM1_ESM.xlsx-Table_S1-Unnamed_125
Caption: A flowchart of the current study design is provided in Supplementary Fig. **S1**  Supplementary Tables
Genes (9): MXD1 ODC1 MET CHAF1A ONECUT1 NUMA1 NDUFA9 SGCD PMS2

Column: 41598_2022_24879_MOESM1_ESM.xlsx-Table_S1-Unnamed_126
Caption: A flowchart of the current study design is provided in Supplementary Fig. **S1**  Supplementary Tables
Genes (9): OSTC NDUFAB1 PDCD10 CHAF1B MIF MYC SGCG NUP50 PNN

Column: 41598_2022_24879_MOESM1_ESM.xlsx-Table_S1-Unnamed_127
Caption: A flowchart of the current study design is provided in Supplementary Fig. **S1**  Supplementary Tables
Genes (9): SLC6A8 POLA2 PCBD1 NAMPT MIOX NUP98 CHEK2 PERP NDUFB1

Column: 41598_2022_24879_MOESM1_ESM.xlsx-Table_S1-Unnamed_128
Caption: A flowchart of the current study design is provided in Supplementary Fig. **S1**  Supplementary Tables
Genes (9): NDUFB2 CHML NDP SLIT2 PDHA1 NUSAP1 MPI POLD1 PGAM2

Column: 41598_2022_24879_MOESM1_ESM.xlsx-Table_S1-Unnamed_129
Caption: A flowchart of the current study design is provided in Supplementary Fig. **S1**  Supplementary Tables
Genes (9): NDUFB3 POLD2 PDHB PLN SLIT3 ODC1 MXI1 NFKB1 CIC

Column: 41598_2022_24879_MOESM1_ESM.xlsx-Table_S1-Unnamed_130
Caption: A flowchart of the current study design is provided in Supplementary Fig. **S1**  Supplementary Tables
Genes (9): NFKBIA SNAI2 PPARA CIP2A NANP ODF2 NDUFB4 POFUT1 POLD3

Column: 41598_2022_24879_MOESM1_ESM.xlsx-Table_S1-Unnamed_131
Caption: A flowchart of the current study design is provided in Supplementary Fig. **S1**  Supplementary Tables
Genes (9): POGLUT1 CIT POLE SNTB1 NDUFB5 ORC5 NLRP3 PRDX6 NASP

Column: 41598_2022_24879_MOESM1_ESM.xlsx-Table_S1-Unnamed_132
Caption: A flowchart of the current study design is provided in Supplementary Fig. **S1**  Supplementary Tables
Genes (9): ORC6 POLE4 PSME1 NDST3 CKAP2 NMI NDUFB6 POSTN SPARC

Column: 41598_2022_24879_MOESM1_ESM.xlsx-Table_S1-Unnamed_133
Caption: A flowchart of the current study design is provided in Supplementary Fig. **S1**  Supplementary Tables
Genes (9): POP7 NDUFB7 PAFAH1B1 NDUFV3 PTPRG NMUR1 CKAP5 SPOCK1 PRAG1

Column: 41598_2022_24879_MOESM1_ESM.xlsx-Table_S1-Unnamed_134
Caption: A flowchart of the current study design is provided in Supplementary Fig. **S1**  Supplementary Tables
Genes (9): PTS PPM1D NOD2 SPP1 PBK NDUFB8 NOL3 PRKCI CKS1B

Column: 41598_2022_24879_MOESM1_ESM.xlsx-Table_S1-Unnamed_135
Caption: A flowchart of the current study design is provided in Supplementary Fig. **S1**  Supplementary Tables
Genes (9): NSDHL RAP1GDS1 PSEN1 NDUFC1 NPFFR2 TAGLN PDS5B CKS2 PPP1R8

Column: 41598_2022_24879_MOESM1_ESM.xlsx-Table_S1-Unnamed_136
Caption: A flowchart of the current study design is provided in Supplementary Fig. **S1**  Supplementary Tables
Genes (9): CLSPN PSEN2 PLK1 NDUFC2 OLR1 PRDX4 RDH11 TFPI2 NT5E

Column: 41598_2022_24879_MOESM1_ESM.xlsx-Table_S1-Unnamed_137
Caption: A flowchart of the current study design is provided in Supplementary Fig. **S1**  Supplementary Tables
Genes (9): TGFB1 P4HA1 PSENEN PRIM2 NDUFS1 RDH16 PLK4 OPRK1 CNIH4

Column: 41598_2022_24879_MOESM1_ESM.xlsx-Table_S1-Unnamed_138
Caption: A flowchart of the current study design is provided in Supplementary Fig. **S1**  Supplementary Tables
Genes (9): PML OSM PRKDC REEP6 NDUFS2 CNN2 P4HA2 TGFBI PTP4A3

Column: 41598_2022_24879_MOESM1_ESM.xlsx-Table_S1-Unnamed_139
Caption: A flowchart of the current study design is provided in Supplementary Fig. **S1**  Supplementary Tables
Genes (9): TGFBR3 OSMR PAM RBM15 RETSAT PRPS1 POLA2 NDUFS3 CNOT10

Column: 41598_2022_24879_MOESM1_ESM.xlsx-Table_S1-Unnamed_140
Caption: A flowchart of the current study design is provided in Supplementary Fig. **S1**  Supplementary Tables
Genes (9): RBPJ P2RX4 COL7A1 S100A10 NDUFS4 POLE TGM2 PSIP1 PAXIP1

Column: 41598_2022_24879_MOESM1_ESM.xlsx-Table_S1-Unnamed_141
Caption: A flowchart of the current study design is provided in Supplementary Fig. **S1**  Supplementary Tables
Genes (9): POLQ NDUFS6 RFNG THBS1 PSMC3IP PC COQ6 SDHA P2RX7

Column: 41598_2022_24879_MOESM1_ESM.xlsx-Table_S1-Unnamed_142
Caption: A flowchart of the current study design is provided in Supplementary Fig. **S1**  Supplementary Tables
Genes (9): THBS2 P2RY2 NDUFS7 PRC1 PDK3 PTTG1 CPLANE1 RIPPLY2 SDHC

Column: 41598_2022_24879_MOESM1_ESM.xlsx-Table_S1-Unnamed_143
Caption: A flowchart of the current study design is provided in Supplementary Fig. **S1**  Supplementary Tables
Genes (9): PRIM2 PFKFB1 RACGAP1 SDHD PCDH7 RITA1 THY1 NDUFS8 CREBZF

Column: 41598_2022_24879_MOESM1_ESM.xlsx-Table_S1-Unnamed_144
Caption: A flowchart of the current study design is provided in Supplementary Fig. **S1**  Supplementary Tables
Genes (9): SERINC1 RAD1 TIMP1 PFKP PDE4B PRMT5 NDUFV1 CRK ROBO1

Column: 41598_2022_24879_MOESM1_ESM.xlsx-Table_S1-Unnamed_145
Caption: A flowchart of the current study design is provided in Supplementary Fig. **S1**  Supplementary Tables
Genes (9): CRYBA1 PRP4K TIMP3 RAD21 PDPN ROBO2 PGAM1 NDUFV2 SLC22A5

Column: 41598_2022_24879_MOESM1_ESM.xlsx-Table_S1-Unnamed_146
Caption: A flowchart of the current study design is provided in Supplementary Fig. **S1**  Supplementary Tables
Genes (9): NNT TNC SMS PGAM2 PIK3R5 PTTG1 RAD50 CSGALNACT1 S1PR3

Column: 41598_2022_24879_MOESM1_ESM.xlsx-Table_S1-Unnamed_147
Caption: A flowchart of the current study design is provided in Supplementary Fig. **S1**  Supplementary Tables
Genes (8): CSH2 RAD51AP1 NQO2 PGK1 SEL1L SUCLA2 PLAUR TNFAIP3

Column: 41598_2022_24879_MOESM1_ESM.xlsx-Table_S1-Unnamed_148
Caption: A flowchart of the current study design is provided in Supplementary Fig. **S1**  Supplementary Tables
Genes (9): TNFRSF11B PURA SIX1 RAD51C CTCF PROK2 OAT PGLS SUCLG1

Column: 41598_2022_24879_MOESM1_ESM.xlsx-Table_S1-Unnamed_149
Caption: A flowchart of the current study design is provided in Supplementary Fig. **S1**  Supplementary Tables
Genes (9): SLC35C1 PSEN1 SUCLG2 OGDH CTNND1 TNFRSF12A RACGAP1 PGM2 RAN

Column: 41598_2022_24879_MOESM1_ESM.xlsx-Table_S1-Unnamed_150
Caption: A flowchart of the current study design is provided in Supplementary Fig. **S1**  Supplementary Tables
Genes (9): PHKA2 TDO2 TPM1 OPA1 PTAFR CTR9 RANBP1 RAD21 SLC35H1

Column: 41598_2022_24879_MOESM1_ESM.xlsx-Table_S1-Unnamed_151
Caption: A flowchart of the current study design is provided in Supplementary Fig. **S1**  Supplementary Tables
Genes (9): TPM2 TP53INP2 PKM RAD23B PTGER2 CTSD SNAI1 OXA1L RBBP7

Column: 41598_2022_24879_MOESM1_ESM.xlsx-Table_S1-Unnamed_152
Caption: A flowchart of the current study design is provided in Supplementary Fig. **S1**  Supplementary Tables
Genes (9): SNAI2 CWC15 PKP2 RFC1 UBE2L6 PDHA1 RAD54L TPM4 PTGER4

Column: 41598_2022_24879_MOESM1_ESM.xlsx-Table_S1-Unnamed_153
Caption: A flowchart of the current study design is provided in Supplementary Fig. **S1**  Supplementary Tables
Genes (9): PTGIR PDHB UGDH RASAL2 RFC2 PLOD1 SORBS2 CXCL14 VCAM1

Column: 41598_2022_24879_MOESM1_ESM.xlsx-Table_S1-Unnamed_154
Caption: A flowchart of the current study design is provided in Supplementary Fig. **S1**  Supplementary Tables
Genes (9): PTPRE PLOD2 VCAN SOX9 CYB5R2 PDHX RBL1 RFC3 UROD

Column: 41598_2022_24879_MOESM1_ESM.xlsx-Table_S1-Unnamed_155
Caption: A flowchart of the current study design is provided in Supplementary Fig. **S1**  Supplementary Tables
Genes (8): PVR UROS RNASEH2A SPEN PMM2 PDK4 VEGFA RBM14

Column: 41598_2022_24879_MOESM1_ESM.xlsx-Table_S1-Unnamed_156
Caption: A flowchart of the current study design is provided in Supplementary Fig. **S1**  Supplementary Tables
Genes (9): SRC VEGFC POLR3K RAF1 VNN1 CYTH2 RPA1 PDP1 RPA2

Column: 41598_2022_24879_MOESM1_ESM.xlsx-Table_S1-Unnamed_157
Caption: A flowchart of the current study design is provided in Supplementary Fig. **S1**  Supplementary Tables
Genes (8): VIM RPS6KA5 PPFIA4 CYTH3 RPA2 RASGRP1 SREBF2 PHB2

Column: 41598_2022_24879_MOESM1_ESM.xlsx-Table_S1-Unnamed_158
Caption: A flowchart of the current study design is provided in Supplementary Fig. **S1**  Supplementary Tables
Genes (9): PPIA PHYH DCAF16 RPA3 SAP30 WIPF1 RELA YWHAH STAT3

Column: 41598_2022_24879_MOESM1_ESM.xlsx-Table_S1-Unnamed_159
Caption: A flowchart of the current study design is provided in Supplementary Fig. **S1**  Supplementary Tables
Genes (8): RGS1 PPP2CB DCAF7 PMPCA WNT5A SUSD5 SFPQ RRM2

Column: 41598_2022_24879_MOESM1_ESM.xlsx-Table_S1-Unnamed_160
Caption: A flowchart of the current study design is provided in Supplementary Fig. **S1**  Supplementary Tables
Genes (7): PRPS1 SLC12A2 POLR2F DCTN6 SHMT1 SYNJ2BP RGS16

Column: 41598_2022_24879_MOESM1_ESM.xlsx-Table_S1-Unnamed_161
Caption: A flowchart of the current study design is provided in Supplementary Fig. **S1**  Supplementary Tables
Genes (7): SLBP TBX2 DDX11 PSMC4 SLC38A1 RHOG POR

Column: 41598_2022_24879_MOESM1_ESM.xlsx-Table_S1-Unnamed_162
Caption: A flowchart of the current study design is provided in Supplementary Fig. **S1**  Supplementary Tables
Genes (7): SLC7A1 SMC1A PYGB PRDX3 RIPK2 DENND11 TCIM

Column: 41598_2022_24879_MOESM1_ESM.xlsx-Table_S1-Unnamed_163
Caption: A flowchart of the current study design is provided in Supplementary Fig. **S1**  Supplementary Tables
Genes (7): DEPDC1B SLC7A5 SMC3 PYGL TGFB2 RNF144B RETSAT

Column: 41598_2022_24879_MOESM1_ESM.xlsx-Table_S1-Unnamed_164
Caption: A flowchart of the current study design is provided in Supplementary Fig. **S1**  Supplementary Tables
Genes (7): SMC4 QSOX1 DET1 ROS1 RHOT1 TGFBR2 SMAD3

Column: 41598_2022_24879_MOESM1_ESM.xlsx-Table_S1-Unnamed_165
Caption: A flowchart of the current study design is provided in Supplementary Fig. **S1**  Supplementary Tables
Genes (7): RARS1 TIMP4 DEXI RHOT2 SMC6 SMARCC1 RTP4

Column: 41598_2022_24879_MOESM1_ESM.xlsx-Table_S1-Unnamed_166
Caption: A flowchart of the current study design is provided in Supplementary Fig. **S1**  Supplementary Tables
Genes (7): RBCK1 SDHA SCARF1 TM2D3 SNRPB SMC1A DHFR

Column: 41598_2022_24879_MOESM1_ESM.xlsx-Table_S1-Unnamed_167
Caption: A flowchart of the current study design is provided in Supplementary Fig. **S1**  Supplementary Tables
Genes (7): SDHB SPAG5 SCN1B TMEM100 RPE DHX8 SMC2

Column: 41598_2022_24879_MOESM1_ESM.xlsx-Table_S1-Unnamed_168
Caption: A flowchart of the current study design is provided in Supplementary Fig. **S1**  Supplementary Tables
Genes (7): SDHC DIS3 SELE RRAGD SMC4 SPC24 TP63

Column: 41598_2022_24879_MOESM1_ESM.xlsx-Table_S1-Unnamed_169
Caption: A flowchart of the current study design is provided in Supplementary Fig. **S1**  Supplementary Tables
Genes (7): TRAF7 SELENOS SDHD SAP30 SPC25 SNRPD1 DKC1

Column: 41598_2022_24879_MOESM1_ESM.xlsx-Table_S1-Unnamed_170
Caption: A flowchart of the current study design is provided in Supplementary Fig. **S1**  Supplementary Tables
Genes (7): SELL SDC1 TSPAN14 SQLE SLC25A11 SRSF1 DLGAP5

Column: 41598_2022_24879_MOESM1_ESM.xlsx-Table_S1-Unnamed_171
Caption: A flowchart of the current study design is provided in Supplementary Fig. **S1**  Supplementary Tables
Genes (7): SLC25A12 SDC2 TSPAN15 SEMA4D DMTF1 SRSF2 SRSF1

Column: 41598_2022_24879_MOESM1_ESM.xlsx-Table_S1-Unnamed_172
Caption: A flowchart of the current study design is provided in Supplementary Fig. **S1**  Supplementary Tables
Genes (7): SRSF10 SERPINE1 DMXL2 SSRP1 SDC3 TSPAN5 SLC25A20

Column: 41598_2022_24879_MOESM1_ESM.xlsx-Table_S1-Unnamed_173
Caption: A flowchart of the current study design is provided in Supplementary Fig. **S1**  Supplementary Tables
Genes (7): SGMS2 STAG1 TSPEAR DNA2 SLC25A3 SRSF2 SDHC

Column: 41598_2022_24879_MOESM1_ESM.xlsx-Table_S1-Unnamed_174
Caption: A flowchart of the current study design is provided in Supplementary Fig. **S1**  Supplementary Tables
Genes (7): WDR12 SLC16A3 STMN1 SS18 DNAJB1 SLAMF1 SLC25A4

Column: 41598_2022_24879_MOESM1_ESM.xlsx-Table_S1-Unnamed_175
Caption: A flowchart of the current study design is provided in Supplementary Fig. **S1**  Supplementary Tables
Genes (7): SLC11A2 SLC25A5 DNAJB4 WNT1 STAG1 SUV39H1 SLC25A10

Column: 41598_2022_24879_MOESM1_ESM.xlsx-Table_S1-Unnamed_176
Caption: A flowchart of the current study design is provided in Supplementary Fig. **S1**  Supplementary Tables
Genes (7): SLC25A6 STIL DNAJB6 SLC1A2 SYNCRIP SLC25A13 WWP2

Column: 41598_2022_24879_MOESM1_ESM.xlsx-Table_S1-Unnamed_177
Caption: A flowchart of the current study design is provided in Supplementary Fig. **S1**  Supplementary Tables
Genes (7): SLC35A3 YAP1 SLC28A2 DNAJB9 TACC3 SUCLA2 STMN1

Column: 41598_2022_24879_MOESM1_ESM.xlsx-Table_S1-Unnamed_178
Caption: A flowchart of the current study design is provided in Supplementary Fig. **S1**  Supplementary Tables
Genes (7): DNAJC3 SUCLG1 FASTKD4 SUV39H1 SLC37A4 YJEFN3 SLC31A1

Column: 41598_2022_24879_MOESM1_ESM.xlsx-Table_S1-Unnamed_179
Caption: A flowchart of the current study design is provided in Supplementary Fig. **S1**  Supplementary Tables
Genes (7): SUPV3L1 TCF19 YTHDF2 SOD1 SYNCRIP SLC31A2 DNAJC6

Column: 41598_2022_24879_MOESM1_ESM.xlsx-Table_S1-Unnamed_180
Caption: A flowchart of the current study design is provided in Supplementary Fig. **S1**  Supplementary Tables
Genes (7): ZBTB7A DONSON SOX9 SURF1 SLC4A4 TACC3 TFRC

Column: 41598_2022_24879_MOESM1_ESM.xlsx-Table_S1-Unnamed_181
Caption: A flowchart of the current study design is provided in Supplementary Fig. **S1**  Supplementary Tables
Genes (7): TCIRG1 TIMELESS DR1 SLC7A1 TENT4A SPAG4 ZMIZ1

Column: 41598_2022_24879_MOESM1_ESM.xlsx-Table_S1-Unnamed_182
Caption: A flowchart of the current study design is provided in Supplementary Fig. **S1**  Supplementary Tables
Genes (7): ZNF423 SLC7A2 TFDP1 TIMM10 SRD5A3 DSCC1 TIPIN

Column: 41598_2022_24879_MOESM1_ESM.xlsx-Table_S1-Unnamed_183
Caption: A flowchart of the current study design is provided in Supplementary Fig. **S1**  Supplementary Tables
Genes (6): TIMM13 SPHK1 TK1 DSP TGFB1 STC1

Column: 41598_2022_24879_MOESM1_ESM.xlsx-Table_S1-Unnamed_184
Caption: A flowchart of the current study design is provided in Supplementary Fig. **S1**  Supplementary Tables
Genes (6): TMPO DTL SRI STC2 TIMM17A TLE3

Column: 41598_2022_24879_MOESM1_ESM.xlsx-Table_S1-Unnamed_185
Caption: A flowchart of the current study design is provided in Supplementary Fig. **S1**  Supplementary Tables
Genes (6): STMN1 DUSP4 TOP2A TMPO TIMM50 STAB1

Column: 41598_2022_24879_MOESM1_ESM.xlsx-Table_S1-Unnamed_186
Caption: A flowchart of the current study design is provided in Supplementary Fig. **S1**  Supplementary Tables
Genes (6): TNPO2 TIMM8B TACR1 DYNLL1 TP53 TALDO1

Column: 41598_2022_24879_MOESM1_ESM.xlsx-Table_S1-Unnamed_187
Caption: A flowchart of the current study design is provided in Supplementary Fig. **S1**  Supplementary Tables
Genes (6): TRA2B TFF3 TOP1 DZIP3 TACR3 TIMM9

Column: 41598_2022_24879_MOESM1_ESM.xlsx-Table_S1-Unnamed_188
Caption: A flowchart of the current study design is provided in Supplementary Fig. **S1**  Supplementary Tables
Genes (6): TOMM22 TAPBP E2F1 TRIP13 TOP2A TGFA

Column: 41598_2022_24879_MOESM1_ESM.xlsx-Table_S1-Unnamed_189
Caption: A flowchart of the current study design is provided in Supplementary Fig. **S1**  Supplementary Tables
Genes (6): TPX2 TUBB TGFBI TIMP1 TOMM70 E2F5

Column: 41598_2022_24879_MOESM1_ESM.xlsx-Table_S1-Unnamed_190
Caption: A flowchart of the current study design is provided in Supplementary Fig. **S1**  Supplementary Tables
Genes (6): E2F8 UQCR10 TKTL1 TRA2B TLR1 TUBG1

Column: 41598_2022_24879_MOESM1_ESM.xlsx-Table_S1-Unnamed_191
Caption: A flowchart of the current study design is provided in Supplementary Fig. **S1**  Supplementary Tables
Genes (6): EBI3 UQCR11 UBE2S TLR2 TPBG TRAIP

Column: 41598_2022_24879_MOESM1_ESM.xlsx-Table_S1-Unnamed_192
Caption: A flowchart of the current study design is provided in Supplementary Fig. **S1**  Supplementary Tables
Genes (6): ECT2 TPI1 TLR3 UQCRB TROAP UBE2T

Column: 41598_2022_24879_MOESM1_ESM.xlsx-Table_S1-Unnamed_193
Caption: A flowchart of the current study design is provided in Supplementary Fig. **S1**  Supplementary Tables
Genes (6): TPST1 TNFAIP6 UBR7 TTK UQCRC1 EFHC1

Column: 41598_2022_24879_MOESM1_ESM.xlsx-Table_S1-Unnamed_194
Caption: A flowchart of the current study design is provided in Supplementary Fig. **S1**  Supplementary Tables
Genes (6): TXN UNG UBE2C EIF4E TNFRSF1B UQCRC2

Column: 41598_2022_24879_MOESM1_ESM.xlsx-Table_S1-Unnamed_195
Caption: A flowchart of the current study design is provided in Supplementary Fig. **S1**  Supplementary Tables
Genes (6): TNFRSF9 ELP3 USP1 UBE2S UQCRFS1 UGP2

Column: 41598_2022_24879_MOESM1_ESM.xlsx-Table_S1-Unnamed_196
Caption: A flowchart of the current study design is provided in Supplementary Fig. **S1**  Supplementary Tables
Genes (6): UCK2 ENOSF1 WDR90 UQCRH TNFSF10 VCAN

Column: 41598_2022_24879_MOESM1_ESM.xlsx-Table_S1-Unnamed_197
Caption: A flowchart of the current study design is provided in Supplementary Fig. **S1**  Supplementary Tables
Genes (6): UQCRQ VEGFA UPF1 WEE1 TNFSF15 ERN2

Column: 41598_2022_24879_MOESM1_ESM.xlsx-Table_S1-Unnamed_198
Caption: A flowchart of the current study design is provided in Supplementary Fig. **S1**  Supplementary Tables
Genes (6): XPO1 VLDLR VDAC1 WRN TNFSF9 ESPL1

Column: 41598_2022_24879_MOESM1_ESM.xlsx-Table_S1-Unnamed_199
Caption: A flowchart of the current study design is provided in Supplementary Fig. **S1**  Supplementary Tables
Genes (6): XPO1 TPBG VDAC2 XYLT2 EXO1 XRCC6

Column: 41598_2022_24879_MOESM1_ESM.xlsx-Table_S1-Unnamed_200
Caption: A flowchart of the current study design is provided in Supplementary Fig. **S1**  Supplementary Tables
Genes (6): VIP ZW10 VDAC3 FABP1 YTHDC1 ZNF292
